Paper: PMC5023092
Gene lists read by software from the paper's tables and supplementary files (Rummagene). Names were converted to human gene symbols, whatever the organism studied; row order is not kept.

Column: pone.0162230.s001.xlsx-table_S1-TableS1_Mutations_identified_in_Japanese_deafenss_patients_and_reported_in_the_literature
Caption: Variants identified using the three genetic tests are listed in **S1 Table**  Mutations identified in Japanese deafness patients and reported in the literature.(XLSX)  Click here for additional data file
Genes (15): WFS1, TMPRSS3, MYO15A, COCH, EYA1, MYO7A, SLC26A4, POU3F4, ACTG1, CDH23, GJB2, TECTA, CRYM, KCNQ4, OTOF
